Paper: PMC6557204
Source: Rummagene, which extracts columns of genes from supplementary tables. Genes are given as human symbols even where the study used another organism, and not in the table's order.

Column: oncotarget-10-3641.nxml--Gene
Caption: Only 11/87 somatic variants were also present in the primary O2005 (**Table 2**)  Variants found in primary O2005 using deep sequencingSYPL2ATP7BPSKH1IDH1DUSP11C3orf15NDST4EPHA1SNX12NUP210LSMAD7
Genes (11): IDH1, PSKH1, SMAD7, SYPL2, EPHA1, NDST4, NUP210L, SNX12, DUSP11, CFAP91, ATP7B
